Paper: PMC10970512
Gene lists read by software from the paper's tables and supplementary files (Rummagene). Names were converted to human gene symbols, whatever the organism studied; row order is not kept.

Column: genes-15-00353.nxml-Table_1-Primer_Names
Genes (12): TTC29, DNMT1, DNMT3B, PGF, NDRG4, PDE11A, EPHA6, GAPDH, CFAP43, NFASC, LRP1B, DNMT3A

Column: genes-15-00353.nxml-Table_5-Gene
Genes (8): EPHA6, NDRG4, TTC29, CFAP43, PDE11A, SERPINB2, PGF, LRP1B
